Paper: PMC5873529
Source: Rummagene, which extracts columns of genes from supplementary tables. Genes are given as human symbols even where the study used another organism, and not in the table's order.

Column: mmc3.xlsx-Table_S4-Unnamed_1
Caption: spectrometry, for analysis of proximity-dependent interactions (Roux et al., 2012). Figure 6A, i, and **Table S4**  Table S4. BioID on KIBRA Constructs in MDA-MB-231 Cells Acquired on the Orbielite or LTQ Velos Mass Spectrometer, Related to Figure 6AThe “Bait mutation' lists the gene name from NCBI followed by the mutation. “Prey Accession,” “Prey Gene Symbol” are from NCBI. “Spectra” are the individual spectral counts across both biological replicates (“|” serves as a delimiter), and the ‘Avg Spec’ across 2 biological replicates. The spectral counts across negative controls are used for scoring purposes, using both ‘AvgP’ and ‘MaxP’, and a simple Fold Change empirical calculation (see Supplemental Experimental Procedures for compression and scoring parameters). “BFDR” is the false discovery rate and the ‘Average spectra of unique peptides’ is the average number of unique peptides across 2 biological replicates, followed by the length of the prey sequence. The dataset is available for ftp download (see Supplemental Experimental Procedures)
Genes (712): RPS13, UBAP2, HNRNPA1, CSTB, CPNE1, NSUN2, ATAD3A, PKP1, HADHB, CALM2, SEC61B, AHSG, DHX9, AK1, PPM1G, TAF15, HDAC1, TFRC, TUBB4A, TUFM, CSN1S1, RAB10, PTPN1, KRT5, KRT7, SNRNP70, RPS17, DSP, NAT10, HSP90B1, GSTP1, MTCH2, SUMO4, LYST, RPS27, PLEC, HDHD3, TXNDC5, CCT5, S100A10, CLIC4, PTBP1, TUBB6, PSMC2, SNX1, RPL22, CANX, HNRNPA3, SERPINB1, KIF4A, INF2, FLG, PHF5A, CAST, GSR, H2AC7, HNRNPU, TES, PDP1, TRIM25, PTPN14, EIF3D, ANXA5, RPS8, USP19, BOLA2, PRDX4, CASP14, TOP1, CCND3, RPS20, FARSB, RAN, UBE2L6, RPL24, DCD, NUMA1, CLTC, LSM12, CCT8, ALDOA, GLUD1, PSMD9, ERBIN, SLC39A7, EIF3F, PEF1, SMAP1, TFAM, RPS3, CALU, SET, SFPQ, S100A8, LGALS1, RARS1, UQCRC1, MAP1B, RPSA, ATP5F1A, EPS8L2, TIMM50, CCDC50, RBMXL1, BNIP3, YWHAZ, LARS1, IRS1, HK1, RTN4, H1-2, PCYT1B, ACSL1, HDLBP, PPA2, PRRC2A, RPL30, KRT73, MARCKS, SUN1, CLTCL1, LUZP1, DDX3X, COX17, TLN1, ATOX1, DLG5, RPS6, RPS15A, SRSF8, HLCS, COPB2, RPS3A, IMPDH2, ITGB1, S100A4, SCAMP4, VARS1, NUMB, PHB2, MTPN, SEC24C, PARD6G, PSMD4, LUC7L2, HMGA1, STMN1, AASDHPPT, HNRNPM, PTPN11, COPA, RPL35, BASP1, PDIA3, HNRNPUL2, KANK1, HTT, RPL4, RPL12, RCN1, DYNC1H1, KRT8, RAB8A, MIF, CNN2, CCDC71, MSN, PURB, SUMO3, SART1, TPM3, SBSN, RHOA, TOR1AIP2, HSPA1A, HSPA8, GIGYF2, CAPN2, CD44, RPL9, EIF5A, DDX5, CAT, PALLD, LUC7L3, GOLGA2, RPS21, GGCT, RPLP0, KPRP, SLC25A3, CALD1, RRAS2, GPI, SLC25A6, TMSB4X, KRT6A, VIM, ACTBL2, PRPS1L1, PLIN3, RPL21, LYZ, PRPF38B, ESYT1, RPL18, RPL23, HLA-A, RPS12, CFL1, GANAB, RBM25, LARP4, GNAI2, KRT10, VPS13D, DDX39B, YIPF5, AP2A1, ACO2, EIF3H, USP5, C1orf35, CCT4, ATP2A2, EIF4G1, FHL2, LMO7, RNH1, MYOF, RCC2, MYBBP1A, KRT72, FAM120A, KPNB1, PDIA4, EFHD2, LDHA, DSG1, ARL6IP4, CKAP4, DOCK7, FLNB, MYL6, TUBB, EEF1G, HNRNPA0, GAPDH, RAB5C, CORO1C, GNAS, CNOT12, PUF60, ACACB, PGLS, HMGCL, RPL13, EIF4A1, GLS, ANLN, ARCN1, RPS25, NUP205, DVL3, PRDX2, HNRNPK, CKAP2, STT3A, ZC3HAV1L, KRT2, PGK1, CLCC1, CCT3, SLC1A5, MCCC2, SREK1, EIF3B, PRDX1, DNMBP, PRDX5, SERBP1, SKP1, HSPD1, VCP, HSPA5, RPL37, MRPS21, CTTN, PFN2, RPL14, DDX50, MAP4K4, RPL10, U2AF1, RAPH1, SFN, HLA-C, ENO1, HNRNPH1, SPATS2L, TUBB4B, ABCF1, ATL3, TUBA4A, RUFY1, RPL15, PRKDC, CCT7, KRT9, ZYX, EIF6, LMNB1, MTHFD1, BCL9L, FLOT2, RPL19, OLA1, UBA6, PCMT1, HNRNPC, LANCL2, RPL5, PPA1, RACK1, CIAO1, ANKHD1, NIBAN1, VAPA, TMEM33, CBX3, RPS14, NONO, CPOX, FBL, TMPO, U2SURP, NUP153, EEF2, GNG12, DDX6, RAB18, MCCC1, DDX17, PRPF40A, CEP170, RPS28, KRT14, SURF6, KIAA1217, HNRNPA2B1, RPS23, TMX1, PHB1, HSPE1, PDLIM5, RANBP2, NDEL1, PSMD2, DSTN, CAMK2D, ABCE1, ADRM1, PPIA, RPL8, HEXIM1, GSPT1, UPP1, IMMT, GSTK1, MSRB2, RAC2, PXN, S100A9, AK2, PKM, PPIB, ZFR, MKI67, RPL6, ACTB, PTPN21, YWHAG, RPL27A, HSDL2, KIF5B, SRSF1, FLG2, RPL18A, KRT19, SRP14, AMOTL1, PHLDB2, EME2, RPLP1, PLOD1, DDX3Y, REEP5, ACOT9, LDHB, UQCRC2, TCP1, ATP5PO, YWHAB, UACA, NPM1, SRBD1, SERPINB6, PRDX6, CALR, MCMBP, WWC1, CRK, RPL28, PRSS1, NHERF2, SRSF3, MAP2K3, SAP18, PARK7, SUCLG1, ELAVL1, YBX3, ACACA, ANXA2, S100A6, SLC7A5, AHNAK2, ATP1A1, SRSF7, COPG1, PFKP, DDX18, CRKL, ALDH18A1, PDCD6IP, KRT80, PPP2R2A, MAP4, YWHAQ, CCT6A, SRRM1, PCBP2, HSPB1, NUCLEOLIN, TECR, IFI16, PPP2R1A, SRP19, ITPR3, DHX15, PLP2, LAMA2, H1-0, TMEM263, RPL17, H2BC18, HSPA1B, FLNC, CTSD, ADI1, RPL11, SSR4, RPL39, RPL37A, CYFIP1, SLC3A2, RPL13A, TXN, CNN3, HNRNPL, PPIL1, HNRNPAB, CSRP2, RAB7A, CAPZB, EEF1D, TGM2, GPANK1, GNB4, HSPA9, MATR3, DYNLL1, RPL34, PLPBP, S100A16, H2BC3, CAPZA1, COPB1, TPI1, OXSR1, TARDBP, YWHAE, SRRM2, USO1, TRIP12, KRT6C, VDAC1, PFKL, TNS3, FAU, GRB2, RBM39, CAV1, GPD2, KRT18, PFN1, ARFGAP1, H3C15, KIFC1, ZCCHC17, EIF2S3, MAP7D3, HNRNPH3, UBA1, PCLAF, ISG15, HSP90AA1, RPS11, PCBP1, KHDRBS1, ZNF185, SERPINA1, RDH11, TRA2A, TBL2, JUP, CAD, FBN1, PDIA6, PMPCB, PTGES3, RPS29, MYH9, LMNA, FN3KRP, LUC7L, ITGA3, RAB14, H2AC19, ACTA1, PHYHD1, PRPS1, RPS4X, MYL12B, GART, COXFA4, KRT16, SRSF11, SON, RFC3, CAPNS1, RRBP1, PCCA, H2BC5, EIF4A3, PALM2AKAP2, HAT1, RPL10L, RAB13, PCCB, RBPJ, OFD1, ITPRID2, PRKCSH, AHNAK, HSP90AB1, CUL4B, RPL35A, EMD, SLC25A1, LRRFIP1, NDRG1, HNRNPH2, NDUFA10, HCCS, ERO1A, ACOT7, RPS16, SREK1IP1, SLC25A5, SURF4, ZC3HAV1, NAMPT, ANXA1, PDLIM1, H4C11, H4C15, GCN1, KHSRP, SLC16A3, SNRPC, RAB34, PC, PTER, PSME2, LIMA1, DYNC1I2, HSD17B10, ACTN1, RPL29, PCM1, POLDIP3, ARF1, HRNR, TXNDC12, KRT1, NAGPA, G6PD, PRDX3, ATP5F1B, FHL3, NT5C2, SFXN1, EIF2S1, PRKCI, MAT2A, SRSF6, HNRNPD, SLC2A1, ISOC2, PYGB, KRT78, P4HB, TAGLN2, SERPINB12, TRAP1, KIF5A, LASP1, NOL6, LIMCH1, RPL36AL, NUP155, DUT, TAF10, SNU13, GMPS, PICALM, VDAC2, CPPED1, TUBA1A, H2BC26, G3BP1, H3C7, SERPINB8, ENTR1, BUB3, RPS9, SH3BGRL3, RTF2, OCIAD2, ALB, RSRC2, PSME1, EPRS1, TOP2A, ACSL3, CTSZ, HLA-B, SFXN3, RPS10, ACTN4, SND1, ARL1, RPL7A, ESYT2, YBX1, ARF4, ACIN1, RNPS1, ARGLU1, OGFR, POF1B, SQSTM1, BRIX1, DEK, RPL7, AKR1C3, RPL26, RPS26, S100A11, KRT6B, CORO1B, FLOT1, VDAC3, FLII, FUS, ACAT1, FRMD6, RPL3, DSC1, KRT77, CLIC1, OTUB1, MAVS, EEF1A1, FASN, RAB1A, HPRT1, RP9, LDLR, CAPRIN1, RPS2, HNRNPF, KRT4, ARF5, RPS19, SERPINH1, DDX46, LRPPRC, KPNA1, FLNA, EZR

Column: mmc3.xlsx-Table_S4-Unnamed_2
Genes (709): RAB1A, PRDX5, EEF2, CASP14, PHB1, PCBP2, LMNA, CAT, KANK1, DDX46, GPANK1, ATP2A2, HSDL2, HSPD1, CBX3, SRRM1, SLC2A1, USP5, SURF4, ARGLU1, ACSL1, LDLR, RACK1, KIAA1217, ZNF185, UACA, CFL1, ACTA1, PCM1, STMN1, TMEM33, GNAS, PCCB, KRT1, UPP1, RPS21, SLC16A3, FLII, PTBP1, CTSD, KRT5, HNRNPL, RPL4, LUC7L, MTHFD1, YWHAB, CSN1S1, COPB1, PGK1, FN3KRP, CCT7, DSTN, RPS23, MAP2K3, ELAVL1, PRKDC, RAB18, SRP14, DOCK7, CUL4B, NAGPA, SLC1A5, ISOC2, FLG, RPS16, GPI, CPOX, FAM120A, SERBP1, RPS4X, SET, CNOT12, H2AC7, SND1, SART1, CAMK2D, IFI16, TMEM263, ISG15, KRT4, NT5C2, NUP155, RTF2, SUMO3, PSME1, H1-2, DSP, RPL17, PPM1G, ZCCHC17, CEP170, YBX1, DYNC1I2, MYOF, ESYT1, PHF5A, SLC3A2, DEK, DDX3Y, HNRNPD, TPI1, PSMD9, SERPINB1, GMPS, SPATS2L, ARFGAP1, TES, KRT2, RPL9, TECR, H2BC5, RAB5C, RPS3, RAN, BASP1, LMO7, VIM, VDAC2, IRS1, RPLP0, HNRNPM, RAB34, ATL3, PPIB, TAGLN2, SLC25A3, STT3A, ACIN1, HSPA1B, DUT, SNRNP70, CAD, HSPA8, ABCF1, RPL18A, RPL10L, TUBA4A, NHERF2, RPL23, HSPE1, ACOT7, LUZP1, EEF1A1, U2SURP, KRT7, SRP19, RPS6, G6PD, KPRP, PHB2, FLNC, PSMD4, DHX9, MCCC1, LYST, TGM2, CAV1, DYNC1H1, KIFC1, LARP4, CCT6A, NDRG1, RPS17, PLIN3, SLC25A6, HSPA9, PC, RHOA, POLDIP3, FHL3, HSD17B10, LIMCH1, RTN4, KRT16, HSP90AB1, LRPPRC, RPS9, NPM1, FLG2, RP9, TOR1AIP2, SEC61B, NUP205, GNAI2, PTPN11, COPG1, USP19, RBM39, SRSF8, CIAO1, TUFM, CKAP2, FLNA, HNRNPH1, KRT8, TAF15, GSPT1, PFN2, EIF2S3, TOP1, U2AF1, PRKCSH, LRRFIP1, SRBD1, LDHB, H2AC19, PSMD2, CCDC50, VAPA, NSUN2, KRT14, LSM12, EIF5A, UBE2L6, CAPZB, TPM3, YWHAE, FLOT2, TLN1, GGCT, GSTP1, SAP18, VARS1, KRT72, TCP1, MYBBP1A, ACO2, RPL21, RUFY1, GPD2, CRKL, KHSRP, PEF1, RPL35, ERBIN, ITPRID2, TMPO, H3C7, SRRM2, GLUD1, KIF4A, GOLGA2, CCDC71, RPL6, CCT4, EIF3B, DSC1, PLPBP, PICALM, PTPN1, POF1B, PALM2AKAP2, CCT3, TUBB6, CPNE1, BOLA2, PMPCB, SUMO4, KRT6A, LASP1, MATR3, SLC39A7, FRMD6, RPL12, P4HB, ACACB, KRT18, RPS27, RPS11, SSR4, SEC24C, INF2, AHSG, KRT10, CKAP4, HNRNPAB, CRK, RCC2, PFKL, HSP90B1, ANXA2, FLOT1, SURF6, CNN2, CORO1C, LARS1, SRSF7, GANAB, ENTR1, KHDRBS1, GAPDH, RRBP1, COXFA4, MTCH2, RPL7A, GSTK1, TUBA1A, HNRNPA2B1, HMGA1, CORO1B, RPL10, CALU, CYFIP1, HNRNPU, MAVS, RPL3, PFN1, MAT2A, ARF4, EIF3F, RPL13A, RPS13, NIBAN1, MTPN, PGLS, EPRS1, RAB13, EZR, RPS8, CPPED1, SCAMP4, RPL36AL, LUC7L3, ERO1A, AP2A1, SERPINB8, S100A10, ALDOA, OXSR1, RANBP2, PKM, DDX5, ABCE1, HEXIM1, ARF5, GRB2, TRA2A, HNRNPA1, MAP4K4, HNRNPH2, TXNDC5, IMPDH2, ADRM1, RPL29, PRPF40A, S100A4, RPL8, HSPB1, MSRB2, RPL28, DDX18, AK2, LUC7L2, EME2, EIF4G1, ZFR, UBAP2, PPP2R2A, CAPNS1, PDIA4, RPL35A, S100A16, PRDX6, HSPA5, RCN1, PCBP1, RPL27A, KRT80, PRDX3, CSRP2, HNRNPF, FHL2, RPS14, RPSA, ARL6IP4, CD44, YWHAQ, BRIX1, RAB10, ACTN4, IMMT, HNRNPK, FASN, GART, PDIA6, HADHB, ALB, RPL30, DLG5, TUBB4A, LAMA2, RFC3, YWHAG, LDHA, TRIP12, EIF4A3, CSTB, ACACA, BUB3, ACSL3, ADI1, HNRNPA0, RPL37, ACTN1, FBN1, ARL1, ALDH18A1, HAT1, VDAC1, AK1, UBA1, PKP1, CAST, H2BC18, JUP, TRIM25, RPS29, RAB7A, ZC3HAV1, PYGB, SRSF11, RPS25, EEF1G, PDLIM1, CAPN2, SMAP1, PPP2R1A, ACAT1, RPL37A, YIPF5, SLC25A5, YWHAZ, ATP5F1B, RAC2, ATAD3A, SERPINB12, RBPJ, GCN1, NUMA1, MARCKS, HSPA1A, SH3BGRL3, AHNAK2, OCIAD2, LANCL2, RSRC2, DSG1, HRNR, GNB4, RAB14, REEP5, YBX3, EIF6, PCMT1, VDAC3, PDP1, GNG12, MYL6, TAF10, PLEC, TNS3, ACOT9, KRT73, SLC25A1, PARD6G, SFPQ, ANLN, AMOTL1, RPL24, TIMM50, HK1, DYNLL1, PRSS1, RPL19, GLS, ANKHD1, NUCLEOLIN, PDLIM5, RPL18, MSN, PUF60, ARCN1, H4C15, OTUB1, ITPR3, KRT19, NAT10, MIF, PALLD, PURB, SREK1, ATP5PO, SERPINB6, PTPN21, PLP2, ENO1, KRT6B, CLTC, SKP1, PRPF38B, SBSN, HNRNPC, CLIC4, KPNB1, HDAC1, CALD1, ACTBL2, RPL26, ITGB1, PPA1, PDIA3, CCT8, UBA6, H3C15, TXN, RBMXL1, EMD, USO1, RPS19, RAPH1, KRT77, ZC3HAV1L, RPL11, PRPS1, RAB8A, KRT78, PLOD1, DHX15, DDX3X, PRDX1, RPLP1, DDX6, RNH1, MAP7D3, NDEL1, TRAP1, ACTB, SQSTM1, PSMC2, FAU, SNRPC, COPB2, ATOX1, CCND3, SNX1, CTTN, VCP, PHYHD1, SNU13, RPL14, RPS15A, PTPN14, GIGYF2, RPL5, HTT, RPS20, KRT9, RPS3A, NAMPT, ITGA3, GSR, SUCLG1, CCT5, EIF2S1, PPIA, TFRC, KIF5A, SLC7A5, ESYT2, NUMB, RPL34, NOL6, CNN3, H2BC3, HLCS, ARF1, NDUFA10, DDX17, RPS10, AASDHPPT, TUBB4B, MAP1B, MCMBP, HNRNPA3, RDH11, H1-0, CAPRIN1, HCCS, HNRNPH3, KPNA1, PRPS1L1, PARK7, RPL15, DNMBP, PTER, COX17, HPRT1, NONO, PCCA, PCLAF, HDLBP, HNRNPUL2, MKI67, FUS, PXN, SREK1IP1, H4C11, MYL12B, WWC1, RPL22, TXNDC12, PCYT1B, CALM2, G3BP1, KIF5B, OLA1, TFAM, MCCC2, CTSZ, MYH9, CANX, AKR1C3, SFN, HSP90AA1, KRT6C, LGALS1, RPL39, DDX39B, PPIL1, SON, SUN1, S100A9, RPL7, DCD, EPS8L2, EIF3H, TBL2, LIMA1, VPS13D, NUP153, PPA2, BNIP3, DDX50, PFKP, ATP5F1A, COPA, C1orf35, SRSF1, ATP1A1, UQCRC1, PRRC2A, PRDX2, EIF4A1, FBL, SFXN1, RPS2, AHNAK, CLCC1, UQCRC2, CLTCL1, LMNB1, SFXN3, TUBB, HMGCL, EFHD2, PRKCI, SERPINA1, CAPZA1, RNPS1, EEF1D, PRDX4, RPL13, LYZ, RBM25, RPS12, BCL9L, OFD1, RPS26, HDHD3, SRSF6, RPS28, PHLDB2, TMSB4X, EIF3D, DVL3, SRSF3, S100A6, S100A8, ANXA1, ANXA5, TOP2A, H2BC26, TMX1, ZYX, TARDBP, FLNB, RRAS2, PDCD6IP, CALR, FARSB, MAP4, S100A11, SERPINH1, OGFR, RARS1, PSME2, MRPS21, PTGES3, CLIC1
